Gene lists read by software from the paper's tables and supplementary files (Rummagene). Names were converted to human gene symbols, whatever the organism studied; row order is not kept.

Genes (308): ABCA5, ABITRAM, ACTR3B, ADAM10, AFMID, AGPAT5, ALG8, ALKBH1, ALYREF, ANAPC11, ANAPC13, ANKRD10, ANKRD40, ANKS3, ANP32E, AP3B1, APOOL, ARHGDIB, ARL6IP1, ASPM, ATG12, ATP5F1C, ATP5F1E, ATP5PF, B4GALT1, BFAR, BIRC5, BLOC1S3, BRD8, BRWD1, BUB1, C1orf56, CACUL1, CAPZA1, CASP2, CBR4, CBX3, CBX5, CCDC66, CCNF, CCT4, CCZ1B, CD59, CD63, CD99, CDCA8, CENPF, CENPN, CEP95, CHP1, CIAO2A, CISD1, CIT, CKAP2, CKAP2L, CKAP5, CKS1B, CKS2, CLPTM1L, CMC2, CNEP1R1, CNOT6, CNOT9, COQ3, COX17, COX6C, CPNE1, CSNK2A2, CTBP1, CTSV, CTTN, DCTN5, DCUN1D1, DCUN1D4, DDAH1, DEPDC1, DHRS7B, DHX15, DICER1, DIO2, DKC1, DPH3, DPM2, DTYMK, EIF1AD, EIF2S1, ELK4, ELP6, ENAH, ESCO2, ETNK1, FARSB, FOXK2, GDAP1, GEMIN4, GIPC2, GOLM2, GOT2, GPN1, GPR143, GTSE1, H2AZ1, H2BC12, H2BC5, H4C3, H4C9, HADH, HDHD2, HEATR1, HEATR3, HIF1A, HMGB1, HMGB2, HMGB3, HSBP1, HSP90AA1, HSPE1, IFIT5, IFNGR2, IFRD1, IFT25, IMMP1L, INPP5A, IPO5, KIF2C, KIN, KPNA2, KRIT1, L3HYPDH, L3MBTL3, LAPTM4A, LAPTM4B, LARS1, LCLAT1, LETM1, LSM12, LSM3, LSM5, MANBAL, MAPKAPK5, MAPRE1, MAT2A, MCTP1, MED6, MESD, MIA3, MKI67, MORC3, MORF4L1, MPHOSPH10, MPLKIP, MRPL18, MRPL20, MRPL33, MRPL36, MRPL57, MTPAP, MUL1, MYNN, NACC2, NAF1, NDUFB2, NDUFS5, NETO2, NIP7, NISCH, NOC3L, NOL8, NOP10, NOP16, NOP58, NPM1, NR6A1, NSD2, NSD3, NT5DC3, NUCB2, NUP50, NUTF2, NUTF2P4, ODC1, ORC6, PABPC1, PAIP1, PANK2, PCLAF, PDE6D, PDRG1, PDS5B, PET117, PGAM5, PLK1, POMP, PPP3CA, PRDX4, PRPF38A, PRR11, PRSS23, PSMA5, PSMB3, PSMB4, PSMD5, PSME2, PTGR3, PTMA, PTPN14, PTTG1, PTTG2, RABGGTB, RAD51AP1, RAN, RANBP1, RBBP4, RBBP5, REEP3, RMND5A, RPA3, RPL36AL, RPL39, RPL7L1, RPP21, RPP30, RPS15A, RRM2, RSL1D1, RSRC2, RWDD2B, SAR1A, SBNO1, SCML1, SDAD1, SDHD, SET, SETD3, SFXN1, SGPL1, SLC16A1, SLC48A1, SMARCA5, SMC5, SNAP23, SNRPD2, SNRPE, SNX9, SPCS3, SPOUT1, SRBD1, SRGAP1, SRSF6, ST8SIA4, STK39, STX8, TAF12, TBC1D4, TFAM, TFPI, TFRC, THOC2, TIMP2, TMA7, TMA7B, TMED10, TMEM184B, TMEM216, TMEM60, TMPO, TMTC3, TNKS2, TNPO1, TOGARAM1, TOMM5, TOP2A, TOR1AIP2, TPX2, TRAK2, TRIP13, TRIR, TRMT6, TSC1, TSPYL1, TTC39C, TUBGCP4, TULP4, TXLNA, UBB, UBE2G2, UBE4A, UBQLN4, UBR2, UBTD2, ULK2, UQCR10, USP39, USPL1, VPS36, WRNIP1, WSB2, XRCC4, YBX1, YWHAG, YWHAZ, ZBTB18, ZBTB33, ZCCHC7, ZNF239, ZNF652, ZNF660, ZSWIM1
Column: 13046_2021_2046_MOESM3_ESM.xlsx-RNA-Unnamed_1
Caption: Additional file 3

Genes (311): ACTR3B, ADAM10, ADPGK, AFMID, AGPAT5, ALG8, ANKRD10, ANP32E, APOOL, ARHGDIB, ARHGEF7, ARID5B, ARL5A, ARL6IP1, ATG12, ATP5F1C, ATP5PF, ATP6V1E1, AZIN1, B4GALT1, BFAR, BIRC5, BLOC1S3, BRD7, BRD8, BRWD1, CACUL1, CAPZA1, CASC3, CASP2, CBX3, CCT5, CCZ1, CCZ1B, CD59, CD63, CD99, CDC40, CDK2AP1, CDV3, CENPC, CEP15, CEP43, CEP95, CHMP3, CHP1, CISD1, CKAP5, CKS1B, CKS2, CLK2, CLPTM1L, CMTM4, CNEP1R1, CNKSR1, CNOT9, COX17, COX6C, CPNE1, CSNK2A2, CTSV, DAP3, DCTN5, DCUN1D4, DDAH1, DDX27, DHRS7B, DHX15, DHX32, DICER1, DNM1L, DOLPP1, DPH3, DRC4, DTYMK, E2F2, EAPP, ECHS1, EED, EIF1AD, EIF2S1, ENAH, EXOSC2, FAAP24, FAM111A, FAM117B, FAM234B, FARSB, FASTKD1, FBXO36, FKBP1A, FOXK2, GGPS1, GIPC2, GOLGA4, GOLM2, GOT2, GPN1, H2AZ1, H4C9, HACD3, HADH, HDHD2, HEATR1, HIF1A, HMGB1, HSBP1, HSP90AA1, HSPD1, HSPE1, HTATSF1, IFNGR2, IFRD1, IFT25, IMMP1L, KIAA1586, KIN, KLHL8, KNTC1, KPNA2, LAPTM4A, LARS1, LCLAT1, LETM1, LIMA1, LSM12, LSM3, LSM5, MAPK1IP1L, MAPRE1, MCM7, MED6, MEST, MKI67, MORF4L1, MRPL18, MRPL20, MRPL32, MRPL33, MRPL36, MRPS14, MRPS18B, MRPS33, MRTO4, MTPAP, MTRR, MYNN, NAE1, NAF1, NCOA6, NDUFA12, NDUFS5, NEMF, NGDN, NIP7, NISCH, NOC3L, NOL8, NPM1, NR2C2, NR2F2, NR6A1, NSD2, NSD3, NSMAF, NT5DC3, NUDT19, NUDT9, NUP155, NUP50, NUTF2, OPN1SW, OTUD3, PABPC4, PAFAH2, PANK2, PARN, PCLAF, PDCD10, PDCD2, PDRG1, PET117, PFDN1, PGAM5, PHF20, PHF5A, PITPNB, PLEKHH3, POLR2D, POLR2K, POMP, PPIG, PPP3CA, PRDX4, PRELID3B, PRKAB1, PRPF38A, PRR11, PRSS23, PSMA5, PSMB4, PSMD11, PTEN, PTTG1, PTTG2, QKI, RAB22A, RAE1, RAN, RANBP1, RBBP4, RBBP5, REEP3, RIF1, RIMOC1, RINT1, RNASEH2B, RNF24, RPA2, RPL26L1, RPL39, RPS15A, RSL1D1, RSRC2, RTF2, RUBCN, S100P, SBNO1, SCAF8, SCML1, SDAD1, SDHD, SERTAD3, SET, SETD3, SFXN1, SGPL1, SKA2, SLC16A1, SLC35D1, SLC35F5, SLC39A11, SLC39A9, SMC5, SMC6, SNRPA1, SNRPD2, SNRPE, SNU13, SNX27, SNX9, SORT1, SPCS3, SPTLC1, SRBD1, SREK1, SRGAP1, SRSF1, SRSF6, SSB, SSRP1, STMN1, STX6, TATDN2, TFAM, TFPI, TFRC, THRB, TIMP2, TMA7, TMA7B, TMEM18, TMEM245, TMEM60, TMTC3, TNFRSF10D, TNKS2, TNPO1, TOMM5, TRAPPC8, TRIAP1, TRIR, TRMT10B, TSC1, TSLIG3B, TTC39C, TUBGCP4, TXLNA, TXNDC12, UBB, UBE2D4, UBE2G1, UBE4A, UQCR10, USF3, USP39, USPL1, UTP14A, UTP6, VPS13A, VPS36, WDR89, WIPI2, WRNIP1, WSB2, YBX1, YES1, YIPF1, ZBTB18, ZBTB33, ZNF652
Column: 13046_2021_2046_MOESM3_ESM.xlsx-RNA-Unnamed_3
Caption: Additional file 3

Genes (1253): AAGAB, ABCB7, ABL2, ABRACL, ACAA2, ACADVL, ACAT1, ACBD3, ACLY, ACO2, ACOT13, ACOT9, ACOX1, ACSL4, ACSS2, ACTG1, ACTN1, ACTR10, ACTR1A, ACTR2, ACY1, ADD1, ADGRG6, ADH5, ADM, ADNP2, ADSL, AFDN, AGPAT3, AGR2, AGTRAP, AHNAK, AHNAK2, AIP, AKAP12, AKAP13, AKAP17A, AKAP8, AKR1A1, AKR1B1, ALDH3A2, ALDH3B1, ALDH9A1, ALKBH7, ALMS1, AMZ2, ANAPC4, ANGPTL4, ANKIB1, ANKMY2, ANKRD12, ANKRD26, ANKRD36C, ANKRD37, ANO10, ANXA11, ANXA3, AP1G1, AP1M2, AP2S1, AP3B1, AP3D1, APEH, APEX1, APOO, APP, APRT, ARAP1, ARB2A, ARFGAP3, ARFGEF1, ARFGEF2, ARFIP1, ARGLU1, ARHGAP12, ARHGAP21, ARHGAP27, ARHGAP32, ARHGAP5, ARHGEF12, ARIH1, ARL14EP, ARL5B, ARMCX3, ARNT, ASAH2B, ASCC1, ASL, ASNS, ASPH, ATAD2B, ATF3, ATF6, ATF7, ATG13, ATG16L1, ATG4B, ATG5, ATOSA, ATP11C, ATP5F1B, ATP6V0A1, ATP6V0D1, ATP6V1C1, ATP6V1D, ATXN2, ATXN2L, ATXN7L3B, B3GAT2, B9D1, BABAM1, BABAM2, BACH1, BAD, BAG1, BAIAP2, BAIAP2L1, BAZ2B, BBS2, BCAR3, BCAS2, BCKDK, BCL2L1, BIK, BIRC2, BLTP1, BLTP2, BLTP3B, BLVRB, BMPR2, BNIP3, BPNT1, BRAF, BRCC3, BRK1, BRWD3, BTBD10, BTG1, BZW1, C11orf24, C11orf58, C14orf119, C19orf12, C19orf33, C1GALT1, C1orf122, C2CD5, C3, C4orf33, C5orf15, C8orf76, CAB39, CALCOCO2, CAND1, CAPG, CAPN1, CAPN12, CAPN2, CAPNS1, CAPRIN1, CARNMT1, CASP4, CAST, CBL, CBLC, CC2D2A, CCDC157, CCDC32, CCDC59, CCDC6, CCDC82, CCDC9B, CCNL1, CCNL2, CCPG1, CCSER2, CD151, CD2AP, CD58, CD9, CDC27, CDC50A, CDC73, CDK2AP2, CDK5RAP3, CDK7, CDK9, CDKN1A, CDS1, CEMIP2, CEP164, CEP170, CEP20, CEP290, CEP350, CERS2, CETN2, CFAP36, CGRRF1, CHCHD1, CHCHD2, CHCHD7, CHD6, CHD8, CHD9, CHML, CHRAC1, CHRNB1, CIB1, CKB, CLASP1, CLCN3, CLDN7, CLDND1, CLIP1, CLMP, CLOCK, CLPX, CLSTN1, CMPK1, CNFN, CNN2, CNOT8, COMMD1, COMMD7, COPE, COPS2, COPS3, COQ7, COX15, CPLANE1, CPSF2, CPSF3, CRABP2, CREB3, CREB3L2, CREBL2, CREM, CRYBG2, CRYZ, CRYZL1, CS, CSNK1G3, CST6, CSTB, CTSB, CTSD, CTTNBP2NL, CYCS, CYFIP1, CYP20A1, CYP51A1, CYTH2, CZIB, DARS1, DAZAP2, DBNL, DCAF16, DCAF5, DCAF6, DCAKD, DCTN2, DCTN6, DCXR, DDR1, DDX42, DDX47, DDX50, DDX52, DDX59, DECR1, DEGS1, DENND1B, DENND4A, DENND4C, DENND5A, DERA, DGKH, DHCR7, DHPS, DHRS7, DHX30, DIAPH1, DLAT, DLGAP4, DMPK, DMWD, DMXL1, DNAH14, DNAJC10, DNAJC21, DNMT3A, DNPH1, DOCK5, DOCK9, DPCD, DPM3, DPP3, DPYD, DRAM2, DSC2, DSG2, DSP, DTX2, DUSP1, DUSP16, DUSP4, DYM, DYNC1H1, DYNC1LI1, DYNC2H1, DYNC2I1, DYNC2I2, DYNLL1, DYNLT3, DYSF, ECD, ECE1, ECH1, ECI2, EDEM3, EFR3A, EGLN1, EGR1, EHBP1, EHD2, EHMT1, EID1, EIF2S3B, EIF3B, EIF4H, ELF1, ELL2, ELOVL6, EMB, EMC1, EMC10, EMP1, ENDOD1, ENO2, ENTPD4, EPN2, EPS8L1, EPS8L2, ERAL1, ERC1, ERCC3, ERCC6, ERGIC2, ERLEC1, ERMARD, ERRFI1, ESCO1, ESD, ESYT2, ETFB, ETFRF1, ETHE1, EVI5, EVPL, FADS1, FAM110C, FAM120A, FAM13A, FAM162A, FAM174B, FANCF, FASN, FBXO2, FBXO28, FBXO44, FBXO7, FERRY3, FEZ2, FGD4, FH, FIBP, FKBP10, FKBP3, FLII, FNDC3B, FOS, FOSB, FPGT, FRYL, FTSJ1, FTSJ3, FUT3, FXYD3, G6PC3, GANAB, GBF1, GDA, GDAP2, GDI1, GDPGP1, GET3, GFPT1, GFUS, GGA1, GHITM, GIGYF2, GLE1, GLRX, GLRX2, GMFB, GMPPA, GMPR2, GMPS, GNL3L, GOLGA2, GOLGB1, GON4L, GPD2, GPN3, GPS1, GPX1, GRAMD1B, GRSF1, GSK3B, GSS, GSTK1, GSTO1, GSTO2, GTPBP4, GUK1, GULP1, GYG1, GYS1, H1-0, H1-4, H6PD, HAX1, HBS1L, HCFC1R1, HDDC2, HECTD4, HELZ, HENMT1, HERC1, HERC3, HEXIM1, HIBCH, HIPK1, HIPK2, HK1, HK2, HMGCL, HMGN1, HMGN4, HMOX2, HNRNPH2, HOOK1, HOOK2, HPCAL1, HPRT1, HPS4, HSPA13, HSPA2, HSPBP1, HYCC1, HYOU1, IAH1, IBA57, IBTK, ICA1, ICMT, IDE, IDH3G, IDS, IER2, IFRD2, IFT52, IFT81, IFT88, IGF2BP3, IGFBP3, IGFBP6, IKZF2, IL13RA1, ILF3, INO80C, INPP5F, INSIG1, INSIG2, INTS1, INTS4, IQANK1, IREB2, IRF2BP2, ISG15, ISG20, ISG20L2, ITGB4, ITGB5, ITPA, ITPKC, ITPRID2, ITPRIPL2, ITSN2, JAK1, JARID2, JOSD1, JRKL, JUN, JUNB, JUP, KBTBD2, KBTBD3, KCMF1, KCNK6, KDELR1, KDELR3, KDM2A, KDM3B, KDM5B, KDM5C, KIAA0232, KIAA1191, KIDINS220, KIF16B, KIFAP3, KLF10, KLF3, KLF5, KLF7, KLHDC10, KLHL12, KLHL27, KLHL42, KLK10, KMT5B, KRABD4, KRT18, KRT8, LAMB2, LARP1B, LARP4, LATS2, LDAF1, LGALS1, LGALS8, LIF, LIMS1, LIPH, LITAF, LLGL2, LMBRD1, LMNA, LNPEP, LNPK, LONP1, LOXL2, LPGAT1, LPIN1, LPP, LRBA, LRCH3, LRP11, LRP8, LRRC41, LTA4H, LTBR, LTN1, LUC7L2, LUZP1, LXN, LYPLAL1, LYRM4, LYST, LZIC, MACO1, MAGED1, MAGI3, MAGT1, MAIP1, MAN1A2, MAP3K21, MAP3K5, MAP3K8, MAP7D1, MAP9, MAPK13, MAPK3, MARK3, MAST4, MBOAT2, MBP, MBTPS1, MCL1, MCPH1, MCTS1, MCTS2, ME1, MEA1, MED11, MED13L, MED15, MED28, MED29, MEMO1, METTL16, METTL5, MGST2, MICOS13, MICU1, MIDN, MIEN1, MIF4GD, MINDY2, MINDY3, MLF2, MLPH, MMGT1, MMS19, MNAT1, MOB1B, MOB3A, MOK, MON1B, MORC3, MOV10, MPC2, MPDU1, MPG, MPP7, MPZL1, MROH1, MRPL1, MRPL13, MRPL16, MRPL19, MRPL30, MRPL40, MRPL45, MRPL58, MRPL9, MRPS16, MRPS22, MRPS31, MRPS35, MRS2, MSH6, MST1R, MTG1, MTHFD2L, MTIF2, MTIF3, MTLN, MTMR6, MTR, MUC16, MXI1, MYADM, MYDGF, MYH14, MYH9, MYL6B, MYO18A, MYO1E, MYO5A, N4BP1, N4BP2, NAA40, NACA2, NAMPT, NANS, NAT10, NAXE, NBAS, NBEAL1, NBPF10, NBR1, NCOA4, NCOA7, NCOR2, NCSTN, NDEL1, NDFIP2, NDRG1, NDUFA8, NDUFB10, NDUFB7, NDUFS1, NDUFS2, NDUFS3, NDUFS4, NDUFS8, NDUFV1, NDUFV2, NECTIN4, NEK1, NFATC2IP, NFU1, NHLRC2, NIBAN2, NIPSNAP2, NIPSNAP3A, NIT1, NKTR, NLK, NMB, NME4, NMI, NOC2L, NOL3, NONO, NOSIP, NOTCH3, NPC1, NPC2, NPTN, NR4A1, NR4A2, NR4A3, NRSN2, NSFL1C, NSUN6, NT5DC1, NUCB1, NUCB2, NUDT22, NUDT3, NVL, OAS1, OCIAD2, ODF2L, OGDH, OPTN, ORAI3, ORMDL1, ORMDL2, OSBP, OSBPL10, P3H4, P4HA1, P4HA2, P4HB, PADI2, PAFAH1B2, PALS1, PAM, PARP1, PARP4, PARP8, PCBD1, PCGF1, PCNX4, PCYOX1, PDCD6IP, PDE8A, PDHA2, PDHB, PDLIM1, PDS5A, PEAK1, PEDS1, PEX13, PEX19, PEX3, PFKFB2, PFKFB4, PFKL, PFKP, PGAM1, PGD, PGM1, PGM3, PHACTR4, PHF20L1, PHF21A, PHF3, PHLDA2, PHLDB3, PHYH, PIGT, PIH1D1, PIK3C2A, PIK3C2B, PIP4P2, PITPNC1, PITRM1, PLAAT3, PLAU, PLCXD3, PLEC, PLEKHA2, PLK2, PLK3, PLOD2, PLP2, PLPP5, PLRG1, PLS1, PLXNA3, PLXNB2, POFUT4, POLD2, POLD4, POLI, POLR2A, POLR2E, PON2, POP5, PPA2, PPFIBP1, PPIC, PPIL3, PPIP5K2, PPL, PPME1, PPP1CA, PPP1R12B, PPP1R14B, PPP1R15A, PPP1R21, PPP1R3G, PPP2CB, PPP2R2C, PPP6R2, PRCP, PRDM1, PREPL, PRKRA, PROSER2, PRPF18, PRRG4, PRXL2A, PSAT1, PSCA, PSD3, PSEN1, PSMA1, PSMC6, PSMD10, PSMD13, PSMD5, PSME4, PTGES3, PTGR1, PTK2, PTK6, PTOV1, PTPN1, PTPRA, PTS, PUF60, PYGB, PYM1, QARS1, QSOX1, RAB11B, RAB13, RAB28, RAB34, RAB3D, RAB3GAP2, RAB3IP, RAB5A, RAB5B, RAB6A, RAB9A, RABAC1, RABEP1, RABGAP1, RAD50, RALGAPA1, RALGPS2, RAP2A, RASA1, RASAL2, RASEF, RASSF8, RBCK1, RBM15B, RBM33, RBM7, RCOR1, RDH11, RDH13, REL, RELA, RFC1, RFFL, RGL3, RHOF, RHOG, RHOQ, RIMS2, RIOK3, RIPOR1, RIT1, RLF, RMC1, RMDN1, RNASEH2C, RND3, RNF111, RNF14, RNF141, RNF170, RNF20, RNF207, RNF215, RNF217, RNFT1, RNH1, RNPEP, RP2, RPE, RPEL1, RPL13A, RPL18A, RPL30, RPL36, RPL8, RPS23, RPS27L, RPS3, RRAS, RRM1, RRP12, RRP36, RSKR, RSPH3, RTKN, RTL8A, RTN4, RUSC1, RUVBL2, RYBP, S100A10, S100A16, S100A4, S100A6, SACK1A, SAMD4B, SASH1, SAT1, SBF2, SCAMP2, SCAMP3, SCAPER, SCARB1, SCCPDH, SCRN1, SDCCAG8, SEC11A, SEC11C, SEC22A, SEC23B, SEC24A, SEC61B, SECISBP2, SECISBP2L, SEMA3C, SEMA4B, SENP7, SERGEF, SERINC2, SERPINB1, SERPINB6, SERPINB8, SERTAD1, SERTAD2, SETD2, SETD5, SETX, SF3B4, SFN, SFT2D1, SFXN3, SGK1, SGMS2, SH3BGRL, SH3BGRL3, SH3BP2, SHISA5, SHTN1, SIM2, SIRT2, SIVA1, SKAP2, SKIC3, SKIC8, SLC16A3, SLC19A2, SLC1A5, SLC25A1, SLC25A24, SLC25A4, SLC25A45, SLC2A1, SLC2A14, SLC30A9, SLC35E1, SLC35E3, SLC35F2, SLC36A4, SLC41A2, SLC44A2, SLC4A7, SLC50A1, SLC75A1, SLC7A1, SLC7A11, SLCO4A1, SLITRK6, SLMAP, SLPI, SMAP1, SMC1A, SMIM20, SMIM22, SMIM30, SNRPN, SNTB2, SNX12, SNX17, SNX7, SOAT1, SOS2, SOWAHC, SP1, SP140L, SPAG16, SPAG4, SPAG7, SPATS2, SPECC1, SPOCK1, SPPL3, SPRYD7, SPTAN1, SPTLC2, SQOR, SRA1, SREBF1, SRI, SRP68, SRSF3, SRSF4, SRSF9, SSH3, ST14, ST3GAL1, STAG2, STAP2, STARD10, STAT3, STEAP3, STK26, STK38L, STK39, STN1, STOX2, STRN3, STX12, STX16, STX7, STXBP1, STXBP3, STXBP5, STYX, SUCLG1, SUDS3, SUGT1, SULT2B1, SURF1, SURF4, SYDE2, TAF2, TAF7, TALDO1, TANK, TAOK3, TARBP1, TATDN1, TAX1BP3, TBC1D20, TBC1D32, TBC1D4, TBCB, TC2N, TCEA1, TCEAL1, TCEAL4, TCF12, TCF7L2, TEX264, TGDS, THOC7, TIFA, TIPARP, TIPRL, TJP2, TLNRD1, TM2D3, TM7SF2, TM7SF3, TMC4, TMEM11, TMEM120A, TMEM123, TMEM134, TMEM135, TMEM141, TMEM144, TMEM147, TMEM154, TMEM205, TMEM219, TMEM254, TMEM256, TMEM41A, TMEM45A, TMEM45B, TMEM50B, TMEM67, TMEM69, TMEM87B, TMSB10, TNFAIP8, TNKS, TNPO2, TNPO3, TOB2, TOMM20, TOMM34, TOMM70, TOP6BL, TOR1AIP1, TOX4, TPBG, TPM1, TPM4, TRA2B, TRAPPC4, TRAPPC6A, TRAPPC6B, TRIB3, TRIM25, TRIM28, TRIM44, TRIO, TRIP4, TRMT1L, TRPT1, TSLIG3A, TSNAX, TSPAN3, TSPAN31, TSPAN6, TSPO, TSTD1, TUBA1A, TUBE1, TUFT1, TUT7, TXNIP, TYW3, U2AF2, UACA, UBE2R2, UBE3A, UBE4B, UBR4, UBXN1, UBXN2B, UBXN7, UFC1, UFSP2, UHMK1, UNC50, UPK3B, UQCRC1, UQCRFS1, USP11, USP15, USP3, USP33, USP48, USP8, UTP14C, UTRN, UVSSA, UXT, VAPB, VCF2, VCL, VDAC2, VEGFA, VKORC1, VPS13B, VPS13C, VPS25, VPS26A, VPS28, VPS37B, VPS39, VPS51, VRK2, WASHC3, WBP2, WDFY2, WDR11, WDR13, WDR41, WDR75, WSB1, XIAP, XRRA1, YAP1, YEATS2, YIF1A, YIF1B, YIPF3, ZBTB25, ZC3H11B, ZCRB1, ZDBF2, ZDHHC17, ZDHHC2, ZDHHC4, ZDHHC6, ZFAND6, ZFC3H1, ZFHX3, ZFP36, ZKSCAN1, ZMAT2, ZMYM2, ZMYM4, ZNF160, ZNF277, ZNF281, ZNF432, ZNF460, ZNF468, ZNF518A, ZNF562, ZNF621, ZNF655, ZNF662, ZNF664, ZNF75A, ZNF827, ZNF83, ZNFX1, ZNG1B, ZNHIT3, ZNRD2, ZYG11B
Column: 13046_2021_2046_MOESM3_ESM.xlsx-RNA-Unnamed_4
Caption: Additional file 3

Genes (108): ADAM10, ADSS2, AFMID, AGO1, ALDH18A1, ATF7, BRWD1, CALR, CAP2, CAPZA1, CASP2, CDC42, CDC42SE2, CDK7, CEP89, CNEP1R1, CREG1, CTBP1, CUX1, DCLRE1C, DCPH1, DEF8, DGKE, DIP2B, DNMBP, DPP8, DTD2, DTWD1, EAF1, EIF1AD, ELMOD2, ELOVL5, ETNK1, FKBP9, FNIP1, FSAF1, GTF2A1, H2BC5, HSP90B1, JADE1, KICS2, LCLAT1, LMBR1, LRRC37A2, MAN2A1, MESD, MLLT10, MRPL33, MTPAP, NRBF2, NUDT5, NUP205, NUP50, NUTF2, PALS2, PCSK7, PKP4, POP1, PPP1CB, PPT1, PRDX3, PSMB3, PSMD11, PTPN9, RAMACL, RBM5, RDH13, REPS1, RPS15A, RSRC1, SAR1A, SCLT1, SETD1A, SLC39A11, SPCS1, STRIP1, TAF1D, TAF9, TEX2, TIMM9, TLN1, TMED10, TMED4, TMEM126A, TMEM138, TMEM243, TMEM60, TMTC3, TRIM59, TTC4, TULP4, TXLNA, TXNDC12, UBE2G1, UBE4A, UBP1, UQCRH, UQCRHL, USP36, USP42, WASF3, WDR27, ZC3H7A, ZC3HC1, ZMAT2, ZMPSTE24, ZNF562, ZSCAN22
Column: 13046_2021_2046_MOESM3_ESM.xlsx-RNA-Unnamed_6
Caption: Additional file 3

Genes (405): AACS, ABCC3, ABL2, ACSL4, ACTG1, ACTR2, ADRM1, AIFM2, AKAP8, AKAP8L, ALDH1A3, ALDH3A2, ALDH3B1, ALDH9A1, ALDOA, ALKBH8, ALS2CL, ANKRD13D, ANO1, ANXA3, APEX1, APOL6, APPBP2, APPL2, ARHGAP29, ARL4A, ARMCX3, ASL, ATG13, ATMIN, ATP5F1B, ATP5MG, ATXN3, AUP1, BABAM1, BAG1, BAG5, BAZ2B, BCKDHB, BCL2L11, BCR, BLTP2, BNIP3, BPNT1, BRD2, BRMS1, BRWD3, BTBD10, C11orf58, C6orf132, CAPG, CAPN1, CAPN12, CAPNS1, CAPRIN1, CAPZB, CASP4, CBLC, CBX1, CCPG1, CD151, CD55, CD9, CDC42EP4, CDC50A, CDK16, CDK5, CENPH, CETN3, CFAP298, CGN, CHCHD10, CHCHD2, CHMP4B, CHUK, CIB1, CLCN3, CLIC1, CLIC4, CNPPD1, COG3, COMMD7, COMT, COP1, CREBL2, CRY1, CRYBG2, CSRP1, CWC25, DDAH2, DDHD2, DDIT4, DDOST, DDRGK1, DENND4C, DGKA, DHRS3, DHRSX, DNAJB11, DPP3, DSC2, DTX2, DUSP1, DUSP3, DUT, DVL1, DYNC2H1, DYNC2I2, ECH1, EEF1A1, EEF1D, EIF6, ELF1, ELF3, EMG1, ENTPD5, ERCC4, ERCC6L2, ERRFI1, ESRRA, FAH, FAM174B, FAM193A, FARSA, FASN, FASTK, FASTKD4, FBL, FBXO44, FKRP, FLII, FLOT2, FOS, FOSB, FPGT, FURIN, G3BP1, GALM, GAPVD1, GET3, GFPT1, GFUS, GHITM, GOLGA1, GPATCH2, GPR108, GPT2, GRN, GRSF1, GTF2F2, H1-0, H2AJ, H6PD, HDDC3, HERPUD2, HEXIM1, HIPK2, HK1, HNRNPAB, HNRNPK, HOMER1, HSPBP1, HYOU1, ICMT, IER2, IER5, IFI27L1, IFT52, INTS11, IP6K2, IQANK1, IREB2, IRGQ, ISG20, ISOC1, IVD, IVNS1ABP, JUNB, KATNAL1, KIDINS220, KLF6, KLHL2, KLK10, KPNA2, KRT18, KRT8, LARP1, LAS1L, LRRFIP1, LUC7L2, LY6D, MAN1B1, MAP2K3, MAPK14, MAT2B, MDK, MED15, MET, MINDY2, MISP, MLF2, MLST8, MOK, MRPL12, MRPL2, MRPL38, MRPS16, MRPS17, MSLN, MTHFS, MTIF2, MTLN, MTO1, MUC16, MYADM, MYH14, NAA16, NACA, NANS, NARS2, NCLN, NCOA1, NCOA4, NDUFB10, NDUFC2, NDUFS4, NDUFS8, NHLRC3, NHSL3, NKAP, NME3, NNT, NOC2L, NOP58, NOTCH3, NQO2, NR4A2, NUCB1, NUDC, NUDT22, OAZ1, OPTN, P3H4, PAK1, PALB2, PALS1, PAQR7, PCYOX1, PDLIM1, PEDS1, PFKL, PGLS, PHF6, PHLDA2, PIH1D1, PIK3CA, PLEC, PLEKHJ1, PLEKHM2, PLPP2, POLD2, POLR1H, POLR2E, POMP, POR, PPP1R15A, PPP1R2, PPP5C, PRCP, PRDX5, PRKCA, PRXL2A, PSMA2, PSMC3, PSMC5, PTS, PUF60, PYGB, QRSL1, RAB13, RAB3D, RABAC1, RABL6, RANBP9, RBM42, RDH14, RDX, RERE, RFK, RHOA, RIPK4, RPAP1, RPL22L1, RPL3, RPL8, RPS6KB2, RRP7A, RSL1D1, RUNX1, RUSC1, S100A14, S100A16, SAE1, SAT1, SCMH1, SCPEP1, SCRN1, SCYL1, SELENOM, SELENOT, SEMA4B, SEPHS2, SERPINB1, SH2B3, SHARPIN, SLC1A5, SLC25A1, SLC25A3, SLC25A6, SLC30A4, SLC36A4, SLC39A4, SLC75A1, SLCO4A1, SMIM14, SNRPC, SNRPN, SNX1, SP110, SPAG7, SRI, SSH3, SSNA1, STAP2, STK17A, STK39, STN1, STRAP, STX10, SULT2B1, SUV39H1, TALDO1, TARS1, TBCD, TCEAL1, TCEAL4, THAP7, THOC3, TIGD2, TIMP1, TINAGL1, TLCD5, TM9SF4, TMC4, TMCO4, TMEM125, TMEM141, TMEM219, TMEM256, TMOD3, TNFAIP2, TOMM22, TPM1, TPT1, TRA2B, TRIB1, TRIM16, TRPT1, TTC21B, TUBA1C, TUBB6, TUBG2, TUBGCP3, TXNDC11, UBC, UBE2J1, UBQLN2, UBXN1, UNC13D, UNC93B1, UNK, UPK3B, UQCRC1, USE1, USP10, USP22, UTP4, VAT1, VPS51, VPS52, WBP11, WBP4, WDR13, YIF1A, YIPF4, ZFAND5, ZFP36, ZFP91, ZNF274, ZNF426, ZNF468, ZNF581, ZNF740, ZNRD2, ZP3
Column: 13046_2021_2046_MOESM3_ESM.xlsx-RNA-Unnamed_7
Caption: Additional file 3

Paper: PMC8353735
